Paper: PMC8556910
Gene lists read by software from the paper's tables and supplementary files (Rummagene). Names were converted to human gene symbols, whatever the organism studied; row order is not kept.

Column: 12861_2021_247_MOESM6_ESM.xlsx-Sheet1-Unnamed_1
Caption: synthase (IPS), choline/ethanolaminephosphotransferase 1 (AAPT1), AAPT2, and phosphatidate cytidylyltransferase (TAMM41) were found (Additional file **6**)  Additional file 6: Table S5. Annotations of DNA replication and phospholipid biosynthetic related genes
Genes (12): POLE2, CDC45, TAMM41, SSRP1, MCM6, DNA2, MCM3, RFC3, MCM2, NMT1, PCNA, GINS2
